Gene lists read by software from the paper's tables and supplementary files (Rummagene). Names were converted to human gene symbols, whatever the organism studied; row order is not kept.

Genes (9): TIMELESS, PER2, BHLHE40, PER1, PER3, CSNK1E, CRY2, NPAS2, CRY1
Column: v1.xml-Table_1-Gene

Paper: PMC8775911
